Gene lists read by software from the paper's tables and supplementary files (Rummagene). Names were converted to human gene symbols, whatever the organism studied; row order is not kept.

Genes (6): MMP8, MMP3, MMP2, MMP9, TIMP4, TIMP1
Column: 41598_2021_Article_92108.nxml--ECM_biomarker
Caption: were measured in this study. The rational for biomarker selection is shown in Table **5**  Evidence for ECM biomarker role in ECM remodeling processesMMP-2MMP-3MMP-8MMP-9OsteopontinPeriostinPINPTGF-β1TIMP-1TIMP-4

Paper: PMC8209070
